Paper: PMC8963735
Gene lists read by software from the paper's tables and supplementary files (Rummagene). Names were converted to human gene symbols, whatever the organism studied; row order is not kept.

Column: Table_1.DOCX-0-PART_1_Basic_information
Caption: the unified questionnaire on children's injury knowledge, attitude/belief and behavior of the SCDC (see **Appendix**)  Click here for additional data file
Genes (7): DIO3 CENPX MAB21L3 USE1 ACKR2 UBA7 DIO2
